Paper: PMC7109061
Gene lists read by software from the paper's tables and supplementary files (Rummagene). Names were converted to human gene symbols, whatever the organism studied; row order is not kept.

Column: 41423_2019_261_MOESM2_ESM.docx-0-Unnamed_0
Caption: costimulatory receptors were not detected on the surface of untreated or IFNγ-pretreated KCs (Table **S1**)  Supplemental Information
Genes (5): TNFSF4 TNFRSF9 CD48 CD70 TNFSF9

Column: 41423_2019_261_MOESM2_ESM.docx-1-Selected_HKG
Caption: costimulatory receptors were not detected on the surface of untreated or IFNγ-pretreated KCs (Table **S1**)  Supplemental Information
Genes (12): POLR2A EEF1G TUBB OAZ1 GAPDH POLR1B HPRT1 RPL19 PPIA G6PD SDHA TBP
